Paper: PMC9741969
Gene lists read by software from the paper's tables and supplementary files (Rummagene). Names were converted to human gene symbols, whatever the organism studied; row order is not kept.

Column: CAM4-11-4469-s006.docx-0-; CAM4-11-4469-s001.docx-0-; CAM4-11-4469-s002.docx-0-; CAM4-11-4469-s004.docx-0-; CAM4-11-4469-s003.docx-0-Gene
Caption: Table S7  Click here for additional data file
Genes (25): IL1RAP, RBMS3, TYMS, EPHX1, XPA, NQO1, MMP12, CHRNA6, BAG6, TGFBR2, CAMKK1, MMP2, GSTP1, XRCC6, CHRNB3, EGFR, MTHFR, ERCC2, ARHGEF11, CRP, CLPTM1L, IL1B, TERT, MMP9, CHEK2
